Source: Rummagene, which extracts columns of genes from supplementary tables. Genes are given as human symbols even where the study used another organism, and not in the table's order.

Genes (21): SPP1 YARS1 SEMA5A BMP2 SEMA4D IGF1 TGFB3 DSC2 COPA CCN6 PLXNB2 UPP1 EFNB1 CCN2 FGF7 COL4A1 DSC3 EFNB2 MMP13 BMP4 ITGA4
Column: mmc9.xlsx-nucleus_pulposus-Unnamed_0
Caption: DEGs regulated by ligands in the different subclusters of IVDD grades are listed in **Table S8**  Table S8. Related to the differentially expressed genes (DEGs) regulated by ligands in different subclusters in normal, mild, and severe intervertebral disc degeneration, related to Figure 7The table contains seven sheets. Different sheets represent the DEGs of nucleus pulposus, annulus fibrosus, CD24+ progenitor, MKI67+ progenitor, MCAM+ progenitor, monocyte_macrophage and Mφ-SPP1 that are regulated by ligands in other different subclusters respectively

Genes (42): PDE4DIP BMP6 ELN BARX1 TRIM47 ASPN P4HA2 PDGFRL GREM1 ODC1 COL3A1 SREBF1 ZBTB20 NDRG1 SCD ACAN HMGA1 CITED2 TGFB1 ABI3BP HSPA1A ZFP36L2 COL2A1 DST GSN CHD9 TNC KRT8 HLF CIRBP ANXA2 CBX5 CYTL1 EFNA1 AGT NR1D1 CAV1 JUN RHOF VCAN S100A10 ABLIM1
Column: mmc9.xlsx-nucleus_pulposus-normal_IVD

Genes (20): CXCL12 IFNG VWF CCN2 PIK3CB IL1A IL13 CXCL16 AGT TGFB1 VEGFA IL1RN CCL28 IL1B FGF1 APOE LIF POMC MMP9 PLAT
Column: mmc9.xlsx-nucleus_pulposus-Unnamed_4

Genes (108): LIF FN1 TNFAIP6 IL11 VIM HMOX1 VEGFA NNMT FGF2 GCH1 CTNNB1 NFKB1 CXCL8 CLU SGK1 MT1A HSPA8 SPHK1 NR4A2 GSTM3 CD68 CCL20 GADD45A RCAN1 KDM6B HMGCS1 SOD2 TSC22D3 CYBA XBP1 CHI3L1 MAP3K8 PIM3 COL1A1 HES1 FOSB PDGFA LPP PTGER2 ZFP36 MYC ACKR3 ZFP36L1 IRF1 HBEGF GLRX LTBP1 SPP1 ANK3 MMP3 NFKBIA CD44 DNAJB9 IER3 ICAM1 PTX3 SNAI2 GAPDH LOX CCND1 F13A1 CEBPB KLF6 BMP2 ANGPTL4 POSTN PLA2G2A MAFF C1R DUSP1 DUSP5 SPRY2 MCL1 KLF4 PIM1 SLC3A2 GCLM NR4A1 BTG2 SOD3 JUNB NFIL3 MT2A CXCL2 SLC7A5 LDHA LRP1 HMGA2 TIMP1 DCN ITGA5 MFGE8 PLAUR CRLF1 PTGES MAP2K3 IL1R1 NFKBIZ C1S FOSL1 KCNN4 MT1G NFE2L2 TRIB1 CD55 COMP TYMP SERPINE2
Column: mmc9.xlsx-nucleus_pulposus-Unnamed_5

Genes (21): APOE VEGFA AVP NCAM1 DLL1 COL4A1 MMP9 POMC DSC3 IL11 BMP4 SERPING1 LIF PIK3CB CLCF1 TNC UPP1 COL18A1 IL33 PGF CCN2
Column: mmc9.xlsx-nucleus_pulposus-mild_IVD

Genes (44): NR4A1 SOX5 DDIT3 ZFP36 ID1 TCF4 CHI3L1 MAF JUNB BRD2 CXXC5 FOSB NNMT JUN FOS CCNL1 HES1 NR4A2 TGFBR2 SOD3 PDGFRA HSPD1 HSP90AB1 CRLF1 CD14 F13A1 FOXP1 LRP1 ITGB5 IER2 A2M TIMP1 MFGE8 HEXIM1 TIMP2 NFIC CHI3L2 IGFBP5 CLU ID3 MBP CCND2 ADM VEGFA
Column: mmc9.xlsx-nucleus_pulposus-Unnamed_11

Genes (20): LGALS3 ADAM17 NMB CXCL12 TNC IL1RN VWF ITGAM CXCL16 HAS2 IL1A CCL28 XCL2 UTS2 IL13 ANXA1 CCN2 IL1B CXCL5 POMC
Column: mmc9.xlsx-nucleus_pulposus-Unnamed_14

Genes (73): SERPINE1 ITGA5 ARID5B CAPN2 CD44 ANGPTL4 HMGA1 SDC4 COL1A1 BTG2 ICAM1 ACTB PLAUR NFKBIZ BMP2 HSPA1B VIM PIM1 LPP CTNNB1 CDKN1A S100A10 XBP1 MMP3 FSTL3 TRIB1 KDM6B LRRFIP1 JUND TNFRSF11B FGF2 MT2A CXCL8 TNFAIP6 SOD2 HSPA1A GADD45A TNFAIP2 INHBA TGFB1 TM4SF1 IL1R1 MT1A SLC3A2 TRIM47 FHL2 CCL20 CCN2 ODC1 SERPINE2 FGF1 TIMP3 NFKB1 IGFBP3 MAP3K8 KLF6 NFKBIA LIF CXCL2 ANXA1 CAV1 MT1G FOXA2 CD83 TGIF1 CD55 FOSL1 ISG20 BCL2A1 B4GALT1 CEBPB LMNA SLC7A5
Column: mmc9.xlsx-nucleus_pulposus-Unnamed_15

Genes (20): PIK3CB AGT CXCL5 CCL28 UPP1 IL1RN IL13 CXCL12 VWF UTS2 IFNG TNC ANXA1 ADAM17 NMB IL1B IL1A LGALS3 HAS2 XCL2
Column: mmc9.xlsx-nucleus_pulposus-severe_IVD

Genes (102): LIF FN1 LRRFIP1 CD44 PMEPA1 KDM6B LMNA GADD45A IER3 GCH1 MT2A SERPINE1 MYC ARID5B PTX3 GSTP1 FOXO3 CD55 BTG2 SPRY2 CYBA CD83 PTGER2 SLC7A5 HSPA8 MMP3 IGFBP3 TNFRSF10B EFEMP1 TIMP3 MIDN CXCL2 NFKB1 INHBA MAT2A IL11 ITGA5 NOS2 MAP3K8 TLE1 PIM1 ICAM1 LPP ODC1 CTNNB1 MAP2K3 DNAJB9 SDC4 ANXA1 CSF1 EGR1 SERPINE2 GCLM KLF6 CDKN1A DUSP5 TGIF1 NFKBIB LCN2 MT1A CCL20 CAV1 TM4SF1 TNFAIP2 HBEGF PPP1R15A FGF1 NFKBIZ JUND TSC22D3 S100A10 CEBPB VIM MT1G SPP1 FOSL1 MAFF RELB DUSP1 BMP2 CXCL8 CCND1 SLC3A2 IL1R1 KLF9 FGF2 ACTB TRIB1 TNFRSF11B CCN2 SOD2 TNFAIP6 PLAUR PDGFA RCAN1 FSTL3 COL1A1 FOXA2 HSPA1B BCL2A1 NFKBIA PTGES
Column: mmc9.xlsx-nucleus_pulposus-Unnamed_21

Genes (20): SERPING1 DSC3 IL1B DLL1 BMP6 TGFB1 DKK1 BMP2 ADAM12 TNC MMP9 INHBA GDF11 SPP1 COL4A1 NCAM1 POMC CCN2 BMP4 PIK3CB
Column: mmc9.xlsx-nucleus_pulposus-Unnamed_24

Genes (58): SNAI1 JUN IGFBP5 BARX1 TBL1XR1 COL3A1 VCAN HES1 MEF2C CALD1 SOX5 C1R TGFBR2 CBX5 BHLHE41 PDE4DIP CD14 ID3 PIK3R1 DST TCF4 BGN RAB34 PDGFRA CHD9 MAF CHRD CIRBP ADM SOX6 ID1 TIMP2 SLC20A1 COL5A1 HSP90AB1 SPARC TIMP1 COL2A1 KRT18 NR4A2 ZFP36L2 NR4A1 ZBTB20 NFIC COL11A1 NFIA THBS1 HAPLN1 KRT8 RPL23A NR1D1 HIF1A HEXIM1 IER2 FOS MBP BRD2 CXXC5
Column: mmc9.xlsx-nucleus_pulposus-Unnamed_25

Genes (21): FAT1 IL15 COPA UPP1 TGFB3 FGF7 MMP13 CD274 SERPING1 EFNA5 CCN6 IL1B DSC3 DLL1 PLXNB2 BMP2 SPP1 SEMA5A EFNB2 PIK3CB COL4A1
Column: mmc9.xlsx-annulus_fibrosus-Unnamed_0

Genes (62): SYNPO DST ZBTB20 CBX5 DCN CAV1 TNS3 HOXC9 COL11A1 PBXIP1 GADD45B VCAN IER5 ZFP36L2 EGR1 ACAN JUND COL2A1 FOS CITED2 SREBF1 SOCS3 SOX6 PAX1 HAPLN1 RARG SERPINA1 FOSB ATF3 HEXIM1 PDE4DIP ASPN TCEAL4 ADM SOX9 SERPINA5 SCD HSPA1A CD14 CCN2 NFIA FGFR3 CIRBP THBS1 JUN KRT8 LPL GSN NR1D1 SOCS1 EFNA1 TNFRSF11B TRPV4 IER2 TGFBR3 BHLHE41 TGFBR2 COL8A1 FGFR1 SEMA3B THRA MIDN
Column: mmc9.xlsx-annulus_fibrosus-normal_IVD

Genes (20): IL1B TGFB1 HMGB1 IFNG AGT LGALS3 CCN2 FGF1 TNF MMP9 IL33 IL1A TNC ICAM1 IL13 EDN1 ADAM17 VEGFA IL1RN HAS2
Column: mmc9.xlsx-annulus_fibrosus-Unnamed_4

Genes (132): NFE2L2 BID GAPDH DUSP5 LOXL1 IER3 FILIP1L POSTN ENG C1S NFKBIZ GJA1 PLA2G2A SERPINF1 RGS3 CLIC1 CTNNB1 COL1A1 ITGA5 ACTB SLC3A2 SOD3 CCND1 B2M GPX4 VIM MMP14 GADD45A CD68 ANXA2 GSTO1 ID1 FTL IL6 BASP1 S100A10 CCL20 PFN1 SGK1 NAMPT CD44 IFIT3 COL3A1 CXCL8 FTH1 GCLM RAC1 MMP3 HMGA1 PLAU RCAN1 IGFBP3 CTSK ARID5B CD59 CXCL3 ICAM1 ADAMTS5 COL1A2 CXCL2 BDKRB1 FBN1 ACKR3 LIF B4GALT1 SLC7A5 PDGFA TPM4 MSN IL1R1 C1R TNFAIP6 FN1 PLAUR HMOX1 THBS2 NNMT SOD2 GLRX COL4A2 TYMP LDHA GSTP1 PMAIP1 TAGLN SPHK1 ANGPTL4 FHL2 VEGFC HSPA8 NME1 PTPN1 HMGA2 BMP2 NFKB1 NFKBIB MAP2K3 ACTA2 COL4A1 ITGB1 NFKBIA IL11 CYBA PTGES MAP3K8 CD55 LMNA TIMP3 FOSL1 BAX FKBP1A LY96 GSTM3 EFEMP1 UPP1 CREB5 CHI3L1 XBP1 ANXA1 KCNN4 TIMP1 MMP13 FOXP1 PSMC6 PTGER2 TNFRSF12A COX5A RIPK2 MMP2 TNFRSF1A SPRY2 RELB
Column: mmc9.xlsx-annulus_fibrosus-Unnamed_5

Genes (21): MMP13 CTF1 DLL1 TGFB3 VEGFA BMP4 IL13 CD2 SERPING1 ADAM12 NPNT GPNMB CCN2 TNC UPP1 IBSP DSC3 AVP BMP2 FAT1 CCN6
Column: mmc9.xlsx-annulus_fibrosus-mild_IVD

Genes (62): HEXIM1 CIRBP BARX1 ID1 GADD45A TGFBR3 CHI3L1 ZBTB20 JUN ACAN ID3 SERPINA1 DST SOX5 NIBAN2 IL6 SERTAD4 CBX5 MEF2C CCN1 RIN2 ASPH CLU HAPLN1 TIMP1 NFE2L1 FAM114A1 NFIC TIMP2 IER2 CXXC5 TBL1XR1 COX17 DUSP1 FN1 MMP14 FOSB FRMD4B SOD3 F13A1 CP EGLN3 TCF4 NFIA PRDX2 CHD9 HOXA10 CHI3L2 APLP2 CCND2 MBNL1 ADM MAF DUSP6 JUNB MBP PDGFRA LRP1 BHLHE41 FOS SCOC HES1
Column: mmc9.xlsx-annulus_fibrosus-Unnamed_11

Genes (20): TGFB1 MMP9 EDN1 APOE TNF LGALS3 VWF ANXA1 CXCL12 TNC IL1A POMC IL13 IL1B ICAM1 ADAM17 PTGS2 SPP1 CCN2 IL1RN
Column: mmc9.xlsx-annulus_fibrosus-Unnamed_14

Genes (108): COL1A1 FHL2 CD55 HSPB1 KLF6 ATF4 HSPD1 TGFB1 SDC2 PFN1 TNFAIP6 SDC4 SLC7A5 SERPINE1 SOD2 TAGLN S100A10 FKBP5 MT1A PDK4 RELB XBP1 LIF COL4A1 VIM ITGA5 CTSK CDKN1A B4GALT1 HMGA1 CRABP2 CCL2 KLF9 CREB5 NFKBIA CEBPB HSPA1A CXCL8 LMNA F3 DDIT4 SLC3A2 CD70 UBC INHBA PTX3 ACTA2 COL3A1 IGFBP3 MMP2 HMOX1 ADAMTS1 FBXO32 TSC22D3 MT2A CCL3 ANXA1 MYC CRLF1 CYBA MMP13 COL1A2 PTHLH IL11 MAP2K3 MT1G HSP90AB1 NFKB1 CD44 CBR3 MAP3K8 HSPA8 BASP1 COL15A1 ELN BID BMP2 RORA LOX ARID5B HSPH1 CCL20 DNAJA1 COL6A2 CXCL12 CAV1 CXCL2 THBS1 ADAMTS5 ANGPTL4 HSP90AA1 NFE2L2 MMP3 CXCL3 PTGES ACTB UGDH CAPN2 LRRFIP1 HSPA1B ICAM1 LOXL2 SPHK1 AQP1 GCLM BDKRB1 CRYAB VEGFC
Column: mmc9.xlsx-annulus_fibrosus-Unnamed_15

Genes (21): CXCL12 HAS2 ADAM17 PTGS2 ICAM1 LGALS3 IL1B IL1RN HGF POMC IL1A VWF XCL2 TGFB1 CCN2 APOE AGT IL13 TNF EDN1 UPP1
Column: mmc9.xlsx-annulus_fibrosus-severe_IVD

Genes (121): SOD2 TSC22D3 UGDH MAP2K3 VEGFC NFKBIZ CDKN1A HSPD1 ANXA1 PTHLH PTGES HSP90AA1 PFN1 CRABP2 LGALS1 HSPA1A MT2A COL6A2 SDC4 IL11 CD59 COL4A2 CBR3 COL15A1 HMGA1 NFKB1 COL1A2 IER3 CD44 KLF9 SLC3A2 UBC CD55 FHL2 BID RCAN1 CAV1 MT1A CCL26 FILIP1L AQP1 KLF6 COL3A1 MMP13 INHBA TYMP CEBPB MT1G CXCL8 CAPN2 C1R TAGLN ACTA2 NFKBIA RORA VIM CCND1 CYBA TPM4 BASP1 HSP90AB1 CXCL2 PSMC6 SPRY2 DNAJA1 F3 APOE MAP3K8 DUSP5 NFE2L2 PLAUR HAS1 ACTB HMOX1 CRLF1 SERPINE1 POSTN COL4A1 PDK4 SPHK1 MYC IGFBP3 CCL3 CTSK REL FTH1 ADAMTS1 CRYAB MDK MMP2 HSPA8 ATF4 CD70 IL1R1 ANGPTL4 HSPA1B TNFAIP6 RELB B4GALT1 XBP1 SLC7A5 PTGES3 NAMPT COL1A1 LMNA MMP3 DDIT4 PLAU BMP2 GCLM LIF ICAM1 ITGA5 BDKRB1 S100A10 CXCL3 ADAMTS5 HSPH1 HSPB1 CCL20 TGFB1
Column: mmc9.xlsx-annulus_fibrosus-Unnamed_21

Genes (20): ADAM12 DLL1 DSC3 GPNMB NCAM1 IL33 COL4A1 FAT1 CCL20 MMP13 TNC TGFB3 CD2 C3 CCN6 BMP2 SERPING1 CCN2 CD274 AVP
Column: mmc9.xlsx-annulus_fibrosus-Unnamed_24

Genes (66): ZBTB20 SOX5 SOCS3 DUSP6 TBL1XR1 CCN1 TIMP2 DUSP1 CP TGFBR2 CHI3L2 NIBAN2 SOD3 HES1 CIRBP TNS3 ID3 EGLN3 MEF2C CXXC5 CITED2 SOX6 JUN TCF4 IL6 HOXA10 BARX1 MBP PDE4DIP ZFP36L2 CD14 EGR1 NR1D1 PMAIP1 H2AX GADD45B NRN1 LRP1 JUNB IER2 MBNL1 FN1 KLF10 COL2A1 ADM CCND2 NFIC ACAN FOS DST CA9 PDGFRA MAF TGFBR3 PRDX2 BHLHE41 ASPH CBX5 AHNAK FOSB NFIA CHD9 SERPINA1 HEXIM1 CKS1B MIDN
Column: mmc9.xlsx-annulus_fibrosus-Unnamed_25

Genes (21): TGFB3 SEMA5A EFNB1 PLXNB2 DSC2 IL1B FGF2 PSEN1 SEMA4D BMP2 DUSP18 DLL1 YARS1 COPA CCN6 UPP1 ITGAL ADAM12 PCDH1 SEMA7A EDN1
Column: mmc9.xlsx-CD24_progenitor-Unnamed_0

Genes (24): CIRBP APP RPL13A VIM NRXN3 C3 LAMA4 KRT8 OLFML2A GJA1 CAV1 NR2F2 IL18 C1QTNF3 APBB2 ACAN HSPA1A TNFRSF11B MTUS1 CAVIN1 ABLIM1 IGF1 CDH2 NR1D1
Column: mmc9.xlsx-CD24_progenitor-normal_IVD

Genes (20): TGFB1 ITGAM CCN2 AGT CXCL12 INHBA VWF COL4A1 TGFB3 DKK1 VEGFA IL13 IL1B GREM1 DSC3 FGF1 FGF2 COL5A3 PTHLH BMP2
Column: mmc9.xlsx-CD24_progenitor-Unnamed_4

Genes (41): RGS3 TGM2 IER3 CA9 CTNNB1 CCND1 MT2A TCF4 COL1A1 SERPINE1 COL2A1 PMEPA1 DCN HAPLN1 TIMP1 SOD3 IGFBP3 TNFRSF12A TNC LTBP1 THY1 POSTN IGFBP5 CTHRC1 BMP2 F13A1 SPARC MGP GAPDH SERPINA1 NRN1 CHI3L1 KCNN4 ENG COL11A1 JUNB BGN BARX1 LOX SERPINE2 FN1
Column: mmc9.xlsx-CD24_progenitor-Unnamed_5

Genes (21): MMP9 VEGFA GREM1 ADAM17 TGFB1 DKK1 IL1B BMP4 TGFB3 CCN2 UPP1 JAG1 IFNG ICAM1 LIF SPP1 BMP2 NPNT APOE DLL1 FGF2
Column: mmc9.xlsx-CD24_progenitor-mild_IVD

Genes (26): BGN COL11A1 JUNB EDIL3 SPARC MEF2C ID3 TNC FN1 CST1 SERPINE2 CHI3L2 TIMP1 LUM CRLF1 MFGE8 HAPLN1 CTHRC1 ID1 CHI3L1 FIBIN HES1 PLA2G2A IER3 FOS COL2A1
Column: mmc9.xlsx-CD24_progenitor-Unnamed_11

Genes (17): NRTN CCN6 IL1B SEMA5A DLL1 SEMA4D CTF1 PCDH1 ITGB1 NPNT DUSP18 CMTM8 JAM3 ITGAL ICAM4 EDN1 ITGB2
Column: mmc9.xlsx-CD24_progenitor-Unnamed_14

Genes (17): PCDH9 GPM6A HSPA1A SCUBE1 APLP2 RPL13A OLFML2A MATN2 KRT8 ANK3 CAVIN1 NRXN3 GJA1 LAMA4 CAV1 C3 VIM
Column: mmc9.xlsx-CD24_progenitor-Unnamed_15

Genes (21): LGALS3 SEMA5A VCAM1 ADM PCDH1 IL1A BMP2 TGFB1 HEBP1 IFNG CXCL12 FGF2 IL33 IL1B UPP1 VWF COL5A3 DSC3 FGF1 SPP1 IL13
Column: mmc9.xlsx-CD24_progenitor-severe_IVD

Genes (31): DCN SOCS2 MGP IGFBP3 BMP2 TNFRSF12A CXCL8 LMNA CD55 COMP CCL3 THY1 TBX15 PRRX1 COL1A1 CCL4 ARID5B FOXA2 THBS1 SERPINA1 NRN1 MT2A PMEPA1 COL18A1 POSTN HMGA2 FOXP1 LOX PLAUR ACTB CCL20
Column: mmc9.xlsx-CD24_progenitor-Unnamed_21

Genes (14): TNFSF14 CXCL12 BMP2 IL1B CCN2 YARS1 IGF1 TGFB3 CCN6 EDN1 DKK1 TNF DSC2 BMP6
Column: mmc9.xlsx-CD24_progenitor-Unnamed_24

Genes (6): KRT8 ACAN CD164 GJA1 CD24 KRT19
Column: mmc9.xlsx-CD24_progenitor-Unnamed_25

Genes (20): TNFSF4 IFNG HAS2 CLCF1 ADAM17 CXCL12 IL33 CRLF1 CD28 HLA-DMA IL6 TNFSF13B COL18A1 IL15 DLL1 PTPRC TNFSF12 UPP1 IL13 TSLP
Column: mmc9.xlsx-MKI67_progenitor-Unnamed_0

Genes (23): JCHAIN CD38 IKZF2 GAPT RHOH CD74 SPI1 ADA ITGA2B CD72 MYB HLA-DRA BCL11A IRF4 CIITA KRT19 LST1 CCR7 CXCR4 CD79A CLEC2B MEF2C CD69
Column: mmc9.xlsx-MKI67_progenitor-normal_IVD

Genes (20): TGFB1 AREG COL1A1 SELE POMC FGF2 COL4A1 CX3CL1 AVP NPNT NCAM1 MMP9 CD2 JAM3 TIMP1 CXCL5 YARS1 ITGAM CTSG VEGFC
Column: mmc9.xlsx-MKI67_progenitor-Unnamed_4

Genes (45): SOD3 S100A10 EIF5A SLC1A5 TM4SF1 NUPR1 FLOT1 RGS3 NRP2 CCND1 SDC4 THY1 ID1 TNFRSF12A ENO1 TIMP1 VIM GAPDH CSRP1 GSTP1 ANXA2 B4GALT1 LOXL1 CAPN2 CRYAB CD44 ROCK2 ITGB1 CALD1 FBN1 FAM114A1 MYL12B FHL2 PLAUR TAGLN2 ITGB5 LUM IER3 SLC16A3 GSTM3 LMNA CTSK TIMP2 ANGPTL4 HAPLN1
Column: mmc9.xlsx-MKI67_progenitor-Unnamed_5

Genes (21): NPNT TGFB1 IL13 BMP2 UPP1 POMC TGFB3 FGF2 IL1B MMP13 EDN1 CCN2 FAT1 FGF1 APOE IBSP BMP4 MMP9 DSC3 VEGFA AVP
Column: mmc9.xlsx-MKI67_progenitor-mild_IVD

Genes (63): BGN F13A1 PLA2G2A LRP1 TIMP1 FMOD COL11A1 TRPV4 CHI3L1 COL2A1 SLC16A3 EGR1 EGLN3 NRP2 SERPINA1 FN1 ADM CHRD ACAN LUM ANG SERTAD4 CCND2 FGFR3 DCN SERPINE2 ZBTB20 SOX5 HAPLN1 MFGE8 FLT1 CLU GADD45B NFIC HES1 FADS2 DST ATRNL1 JUNB VCAN NGF HEXIM1 FOSB FOS CHD9 TNFRSF11B COMP SOX9 CBX5 BARX1 TIMP2 IGFBP7 AGT SOD3 TNFSF10 ITGB5 NR1D1 CRLF1 IER2 ID1 CXXC5 MGP JUN
Column: mmc9.xlsx-MKI67_progenitor-Unnamed_11

Genes (20): TNFSF12 VWF ANXA1 CCN2 IL1A POMC CXCL12 IFNG TGFB1 ADAM17 PGF APOE LGALS3 IL33 MMP9 IL1B HAS2 IL1RN IL13 AGT
Column: mmc9.xlsx-MKI67_progenitor-Unnamed_14

Genes (91): ACTA2 CD36 IRF2BP2 HMGA1 FHL2 PFN1 PLAU CAV1 RELB NFKB1 ANGPT1 KLF9 GREM1 FOXO3 HSPA1B TWIST1 HSPA8 POSTN SERPINE1 PTPN1 MMP2 CXCL8 MYBL2 CYBA HSPA1A PMAIP1 IGFBP2 CXCL2 GCLM FKBP5 SLC7A5 LOXL1 CXCL3 VEGFC ADAMTS1 HMOX1 LBR ACTB MAFF COL4A2 APOE SPRY2 OPTN PDGFA TUBB ANGPTL4 CCL2 CAT PTGER2 CCL20 ICAM1 NFKBIA BIRC3 IL1R1 ANXA1 GADD45A COL1A1 TNC PTGES3 PSMB9 CCL3 CRYAB NFE2L2 ODC1 PSMC6 SLC3A2 RCAN1 AQP1 XBP1 CEBPB TAGLN MMP3 HSPB1 IGFBP3 MYC ITGA5 MAP3K8 LIF UBC REL BASP1 F3 ZFP36L1 CD44 CD70 HSPD1 SOD2 LMNA HSP90AB1 MAP2K3 CD74
Column: mmc9.xlsx-MKI67_progenitor-Unnamed_15

Genes (21): UPP1 AGT TGFB1 IL1B ADAM17 POMC CCN2 IL33 VWF IL1A ANXA1 HMGB1 LGALS3 IL13 APOE IL1RN MMP9 TNFSF12 CXCL12 SPP1 HAS2
Column: mmc9.xlsx-MKI67_progenitor-severe_IVD

Genes (102): ATF4 CYBA ZFP36L1 LIF CXCL8 IGFBP2 B4GALT1 SLC3A2 COL1A1 NFE2L2 CCL3 IL1R1 MYC MYBL2 MT1G HSPB1 CCL20 VEGFC FBN1 HSP90AB1 ICAM1 F3 MMP2 MAP3K8 HMGA1 GREM1 HMOX1 TSC22D3 TAGLN FKBP5 SLC7A5 HBEGF XBP1 KLF9 IL6 ILK FILIP1L TUBB RELB SERPINE1 UBC MT2A COL4A2 DUSP5 CD36 CSF1 ODC1 PTPN1 TYMP ITGA5 CCL2 OPTN IGFBP3 ACTB AQP1 PMAIP1 UGDH PDGFA BASP1 CXCL3 PSMC6 POSTN MAP2K3 VIM GCLM PLAU PTGES3 CD44 NFKBIA TNFAIP6 IER3 TPM4 RAC1 CRYAB ANGPTL4 COL1A2 CDKN1A MMP3 HSPD1 SPRY2 HSPA1A CD70 MAFF TWIST1 CXCL2 LMNA LOXL1 ADAMTS1 TNFRSF12A TNC PFN1 CAV1 CEBPB RCAN1 CALD1 HSPA1B CAT ACTA2 GADD45A FHL2 HSPA8 ANXA1
Column: mmc9.xlsx-MKI67_progenitor-Unnamed_21

Genes (20): TGFB3 PIK3CB IL1B FGF2 TGFB1 TNC APOE IBSP IL13 TNF DSC3 AVP VEGFA BMP2 IL1A FGF1 BMP4 EDN1 FAT1 MMP13
Column: mmc9.xlsx-MKI67_progenitor-Unnamed_24

Genes (53): CP MGP MFGE8 EGR1 CBX5 EGLN3 F13A1 MBP DCN COL11A1 HES1 LRP1 FN1 ACAN HAPLN1 SERPINA1 CD40 CHRD FOSB FRMD4B AGT TNFRSF11B JUNB IER2 SERPINE2 COL2A1 ZBTB20 CHI3L1 JUN FADS2 FOS ADM VCAN DST COMP CRLF1 FLT1 NGF GADD45B FGFR3 TIMP2 SOD3 SOX9 ATRNL1 FMOD PER3 IGFBP7 FXYD1 PTMA BGN CCND2 TRPV4 CLU
Column: mmc9.xlsx-MKI67_progenitor-Unnamed_25

Genes (13): IL1B TGFB3 IL15 CMTM8 BMP6 IFNG CCN2 PCDH9 CTF1 TGFB1 EDN1 UPP1 BMP2
Column: mmc9.xlsx-MCAM_progenitor-Unnamed_0

Genes (8): BST2 MYOCD EPAS1 EVA1C COL2A1 SOCS2 EDNRB CPE
Column: mmc9.xlsx-MCAM_progenitor-normal_IVD

Genes (20): IL13 TGFB3 POMC LTB HMGB1 FGF1 SPP1 FN1 IL1B OSM EDN1 TGFB2 FGF2 AGT TGFB1 CCN2 PTGS2 PTHLH VWF BMP2
Column: mmc9.xlsx-MCAM_progenitor-Unnamed_4

Genes (19): SPARC THY1 DNAJA1 S100A4 ANXA1 PRDX5 POSTN COL1A2 COL3A1 MGP BGN CTSK COL5A1 VIM COL1A1 S100A10 TIMP1 P4HB FN1
Column: mmc9.xlsx-MCAM_progenitor-Unnamed_5

Genes (21): DUSP18 PIK3CB IL1A TNFSF12 EFNA5 TGFB3 AVP FLRT3 MMP9 EDN1 IL15 NGF HLA-DRA CALM1 CCL28 LIF CXCL12 CXCL5 CD274 DLL1 UPP1
Column: mmc9.xlsx-MCAM_progenitor-mild_IVD

Genes (10): EIF1AY FOS PTMA NR2F2 MEF2C JUN GSN TCEAL4 ACTB IER2
Column: mmc9.xlsx-MCAM_progenitor-Unnamed_11

Genes (20): GMFB SPP1 EDN1 PTGS2 ICAM1 ITGB1 LIF IL1A FGF1 TNFSF12 ANXA1 IL33 CXCL16 HBEGF APOE PDGFA LGALS3 CXCL12 PLAT IL13
Column: mmc9.xlsx-MCAM_progenitor-Unnamed_14

Genes (40): HMOX1 UGDH HSP90AB1 CXCL3 PIM1 HSP90AA1 CCL26 HSPD1 SOD2 HMGA1 CEBPB NFKB1 TNFRSF12A SPHK1 UBC CCL4 IL6ST ATF4 ETS2 CXCL2 HSPH1 FKBP5 TSC22D3 HSPA1B HSPA8 THBS1 IGFBP2 HSPA1A MYC TGIF1 PTX3 SLC3A2 APOE MSC FGFR1 BID HSPB1 TM4SF1 CXCL8 IL1R1
Column: mmc9.xlsx-MCAM_progenitor-Unnamed_15

Genes (21): IL33 YARS1 IL1RN POMC IL13 EDN1 ADM ITGAM ANXA1 ICAM1 IL1A IL1B DUSP18 CXCL12 UPP1 VCAM1 APOE TGFB1 SPP1 PTGS2 LIF
Column: mmc9.xlsx-MCAM_progenitor-severe_IVD

Genes (65): CXCL2 SH3BP4 TSC22D3 SPHK1 HSP90AB1 MAP2K3 COL3A1 DNAJA1 PTX3 RELB ETS2 HMOX1 SLC3A2 THBS1 ATP1B1 MSC IGFBP2 POSTN HSP90AA1 TNFAIP6 ATF4 SERPINE1 LMNA HSPA8 PIM1 CCL3 NNMT HSPH1 HSPA1A CCL2 PMAIP1 CEBPB FTL BID CCL26 COL1A1 ADAMTS2 C1R MT1G RPL27 CDKN2C SOD2 GJA1 FKBP5 VIM HSPB1 CXCL8 CCL4 HSPD1 RPL13A MT2A SDC2 PTGS2 COL8A1 RORA PTPN1 REL BASP1 INHBA HSPA1B ANXA1 CXCL3 FHL2 UBC MMP2
Column: mmc9.xlsx-MCAM_progenitor-Unnamed_21

Genes (20): NGF TGFB3 BMP6 EDN1 EFNA5 BMP2 CDH5 FLRT3 F11R MMP9 EFNA1 PCDH9 COMP FAT1 CD320 EFNB1 PIK3CB DUSP18 PDGFB DSC2
Column: mmc9.xlsx-MCAM_progenitor-Unnamed_24

Genes (9): IER2 GPRC5C EIF1AY JUN CCND2 ZBTB20 COL2A1 NR2F2 PTMA
Column: mmc9.xlsx-MCAM_progenitor-Unnamed_25

Genes (21): SPP1 HAS2 TGFB3 ADAM17 IL1B IL13 HLA-DMA NGF POMC TGFB1 UPP1 RET IGF1 THBS2 TNF ICAM1 IFNG EDN1 CCL2 CCL3 MMP9
Column: mmc9.xlsx-monocyte_macrophage-Unnamed_0

Genes (59): MET JARID2 SERPINB2 TNIP1 ZFY CD38 AQP9 CALCRL CYP1B1 TNFRSF1B S100A9 PDE4D RPS3A PTGES GCH1 IL1A COL2A1 TNFAIP6 SMAD3 ADA MYD88 SAMSN1 ZBTB16 THBS1 MS4A3 MPO BASP1 SELL RPS19 CASP1 MGST1 HIC1 PTGER2 TIMP1 ELANE ASB2 HNRNPA1 HLA-B ETV6 GAPT S100A8 CCN2 SERPINB9 EREG RETN CAPN2 TGFB1 VCAN SLC7A11 IL3RA PTEN OLR1 TUBB EHD1 SERPINB10 ZEB2 TRAF4 LYZ GAPDH
Column: mmc9.xlsx-monocyte_macrophage-normal_IVD

Genes (20): POMC IL13 CLCF1 CSF1 ADAM17 TGFB1 CCL2 SPP1 APOE BMP2 IL33 VWF IL11 FGF1 IL1B TNFSF11 CRLF1 ANGPT2 CD28 IFNG
Column: mmc9.xlsx-monocyte_macrophage-Unnamed_4

Genes (61): HSPA1A CD68 COL3A1 GSN LMNA GLRX PMAIP1 SGK1 CD163 MSR1 CD4 ITGB5 POSTN CTSK GADD45B C1QC CCL4 STAB1 CD59 HSPA1B A2M COMT CTSB TNF SPP1 ACP5 FCGR3A GADD45G TIMP2 UBC CSF1R APOE C1QB PPP1R15A CDKN1A LRP1 HMOX1 IFIT3 HLA-DRA MGP CPEB4 LTC4S TFRC CD276 FCGR2B COL1A1 FCGR2A COL1A2 FN1 CCL3 ITGB2 GYPC FCGR1A LY96 FTL DPYSL2 ANXA1 MAF RTN4 FOSB MRC1
Column: mmc9.xlsx-monocyte_macrophage-Unnamed_5

Genes (21): CD28 CCL26 NECTIN1 ADAM17 HBEGF PECAM1 CCL5 NRTN PGF IL13 FGF2 CSF1 COL4A1 LIF CCL3 TGFB1 PTPRC FGF1 JAM2 UPP1 PIK3CB
Column: mmc9.xlsx-monocyte_macrophage-mild_IVD

Genes (44): TGFBR1 LRP1 TGFBR2 MSR1 STAB1 PTPRC ITGB2 CSF1R ZYX SGK1 PTMA EGR2 LAPTM5 ACTB HMGB1 IER2 JUNB HHEX FOSB ALOX5AP NRP1 JUND DUSP1 KLF4 ZFP36L1 ALOX5 ZFHX3 CD14 ZFP36 FCGR1A GPR34 SLA EGR1 TLR1 MAF ZFP36L2 PLAU SPP1 CCL2 MAP3K1 CFL1 FOS JUN MEF2C
Column: mmc9.xlsx-monocyte_macrophage-Unnamed_11

Genes (20): LGALS3 XCL2 TGFB1 IL1B IL33 ICAM1 SPP1 CCL2 IL13 CD28 ADAM17 EDN1 IL1A HAS2 CCN2 ANXA1 TNFSF12 DUSP18 FGF1 IL1RN
Column: mmc9.xlsx-monocyte_macrophage-Unnamed_14

Genes (87): CD55 SDC4 IL1A S100A10 ANGPTL4 XBP1 SOD1 UBC SOCS3 TANK CYP1B1 PLAUR BIRC3 CCL20 COMP CD44 MAP3K8 GCLM HMOX1 GAPDH ITGA5 CXCL3 SLC3A2 CRYAB LMNA ADA IL1R1 SLC7A5 TNFRSF12A POSTN BASP1 COL1A1 NFKB1 FGFR1 TNF CCR7 HSP90AB1 CD59 HSPB1 HMGA1 TRAF1 CXCL2 SOD2 PDE4DIP IFIT3 TNFAIP3 ANXA1 SPHK1 EREG SPARC CCN2 CDKN1A BCL2A1 SERPINE2 MMP9 PMAIP1 TIMP1 PTPN1 TNFAIP6 COL1A2 BID HSPA1A CXCL8 NFKBIA BGN CFLAR IL6 EHD1 TNIP1 THBS1 HSPA8 GADD45A TM4SF1 ISG20 KDM6B MAP2K3 REL COL3A1 NFKB2 DUSP5 INHBA MMP3 CXCL1 IL1B VIM GLRX DCN
Column: mmc9.xlsx-monocyte_macrophage-Unnamed_15

Genes (21): IL1B LGALS3 TGFB1 ANXA1 IL1A ADAM17 GSTP1 GAS6 YARS1 TNFSF12 ICAM1 TNFSF11 EDN1 IL13 HAS2 TIMP1 FGF1 CCL2 IL33 IL1RN UPP1
Column: mmc9.xlsx-monocyte_macrophage-severe_IVD

Genes (77): DCSTAMP SOCS3 SPARC B2M PLAUR COL1A2 GLRX ISG20 SQSTM1 C1QB CD59 TRAF1 CCL20 MAT2A ACP5 GADD45A NFATC1 LMNA GSTP1 TNFAIP3 FN1 CFLAR SLC7A5 POSTN SDC4 FCGR2B DUSP5 UBC VIM BGN MAP2K3 REL CXCL2 CXCL1 PMAIP1 CPEB4 HSP90AB1 SOD1 HSPA8 CXCL8 SOD2 HSPA1B MYC RTN4 CXCL3 ANXA1 CDKN1A IFIT3 HSPA1A COL3A1 IL6 ANGPTL4 GCLM HMOX1 MMP9 BCL2A1 ATP1B1 CCL18 FGFR1 TNF KDM6B CCL5 TM4SF1 IL1R1 CTSK CRYAB PDE4DIP CCL3 CALD1 TNFRSF12A CD55 NNMT COL1A1 DCN PTPN1 HSPB1 CD44
Column: mmc9.xlsx-monocyte_macrophage-Unnamed_21

Genes (20): HLA-DMA LIF FGF2 BMP2 PDGFB PTPRC CCL26 HAS2 COL18A1 PGF PTHLH HLA-DRA CSF1 EFNA5 TGFB1 ADAM17 ANXA1 TGFB3 CD28 PROS1
Column: mmc9.xlsx-monocyte_macrophage-Unnamed_24

Genes (25): FOS PTPN6 BTG2 CYBB MAF PLAU FOSB TNRC18 S100A8 LRRC25 HMGB1 ZFP36L1 ZFP36L2 SGK1 ACTB JUNB COL2A1 MAP3K1 CD14 PTPRC IER2 MEF2C CCL2 TGFBR1 ITGB2
Column: mmc9.xlsx-monocyte_macrophage-Unnamed_25

Genes (21): FGF7 HLA-DRA TGFB3 FGF2 TNFSF10 CSF1 RET VEGFA HBEGF IL15 CD28 EFNA5 TGFB1 PIK3CB GAL PTHLH TNFSF13B LIF ADAM17 UPP1 AVP
Column: mmc9.xlsx-Mφ-SPP1-mild_IVD

Genes (10): ZFP36L1 MSR1 CCL4L2 PLAU SGK1 ACTB MEF2C NRP1 FOS MAF
Column: mmc9.xlsx-Mφ-SPP1-Unnamed_1; mmc9.xlsx-Mφ-SPP1-Unnamed_15

Genes (20): XCL1 NPY IL1A CCL2 CXCL12 SPP1 PLAU CXCL5 IL13 VWF EDN1 CCL5 TNFSF12 TGFB1 HMGB1 HAS2 HBEGF BMP2 DUSP18 IL1B
Column: mmc9.xlsx-Mφ-SPP1-Unnamed_4

Genes (21): HSPA1B COL1A1 COL1A2 SOD1 PDE4DIP COL3A1 KDM6B VIM CFLAR MT2A HSP90AB1 LMNA CXCL3 UBC HSPA8 ANXA1 CXCL8 HSPB1 CRYAB HSPA1A TNFAIP3
Column: mmc9.xlsx-Mφ-SPP1-Unnamed_5; mmc9.xlsx-Mφ-SPP1-Unnamed_11

Genes (21): EDN1 UPP1 CCL2 HMGB1 NPY CXCL5 XCL1 CXCL12 SPP1 CCL5 BMP2 IL1B VWF DUSP18 IL13 HBEGF PLAU HAS2 TNFSF12 IL1A TGFB1
Column: mmc9.xlsx-Mφ-SPP1-severe_IVD

Genes (20): TGFB1 CSF1 VEGFA TNFSF10 EFNA5 CD28 HBEGF FGF2 FGF7 AVP TNFSF13B GAL LIF HLA-DRA RET ADAM17 PIK3CB IL15 PTHLH TGFB3
Column: mmc9.xlsx-Mφ-SPP1-Unnamed_14

Genes (10): CD68 SOD2 MMP3 COL2A1 SPP1 POSTN CD24 MKI67 MCAM TMSB4X
Column: mmc3.xlsx-Sheet1-Gene
Caption: Antibodies of immunohistochemistry assay see **Table S2**  Table S2. Related to the information of antibodies used in the immunohistochemistry and immunofluorescence assay, related to Figures 2, 4, and 5

Paper: PMC10192848 (part 2 of 2)
